Paper: PMC10013873 (part 2 of 7)
Gene lists read by software from the paper's tables and supplementary files (Rummagene). Names were converted to human gene symbols, whatever the organism studied; row order is not kept.

Column: pnas.2206758120.sd14.xlsx-Dataset_S14-BCKDK
Caption: Dataset S014 (XLSX)  Click here for additional data file
Genes (9): DDB1, PTPRF, CCT3, PRDX6, SLITRK5, SUFU, PEG10, CDK5, ASIC2

Column: pnas.2206758120.sd14.xlsx-Dataset_S14-CNTN4
Caption: Dataset S014 (XLSX)  Click here for additional data file
Genes (9): ST3GAL3, DAGLA, CACYBP, ATP6V1B2, CYP17A1, PEX11B, SMG5, PTPN5, NSD1

Column: pnas.2206758120.sd14.xlsx-Dataset_S14-CACNA1H
Caption: Dataset S014 (XLSX)  Click here for additional data file
Genes (9): KLF17, PEX5, CFAP43, TNR, CDK16, PPP3CC, RGL1, HSPA2, ARHGEF11

Column: pnas.2206758120.sd14.xlsx-Dataset_S14-GABRB3
Caption: Dataset S014 (XLSX)  Click here for additional data file
Genes (9): SF3B1, SORCS3, FBXO41, PHF21B, NEFL, ASTN1, DMAP1, SPEG, DCAF8

Column: pnas.2206758120.sd14.xlsx-Dataset_S14-ASH1L
Caption: Dataset S014 (XLSX)  Click here for additional data file
Genes (9): KCNA3, SLC1A2, RASAL2, COPA, PKM, TCF7L2, DPYSL2, ZBTB38, HPDL

Column: pnas.2206758120.sd14.xlsx-Dataset_S14-GRIN2B
Caption: Dataset S014 (XLSX)  Click here for additional data file
Genes (9): GOLGA5, NHLRC2, PPP1R9A, NASP, GLUL, NEURL1, NCSTN, BCL11A, VDAC3

Column: pnas.2206758120.sd14.xlsx-Dataset_S14-ANK2
Caption: Dataset S014 (XLSX)  Click here for additional data file
Genes (9): MAST2, SDCBP, PRKAR1A, RGS8, CUZD1, SMC3, PCSK2, PHACTR1, NDUFS2

Column: pnas.2206758120.sd14.xlsx-Dataset_S14-BAZ2B
Caption: Dataset S014 (XLSX)  Click here for additional data file
Genes (9): CTBP2, DDR2, PINK1, PLA2G4A, WWP1, MYH10, SETD5, PRKRA, PIK3R3

Column: pnas.2206758120.sd14.xlsx-Dataset_S14-CACNA1D
Caption: Dataset S014 (XLSX)  Click here for additional data file
Genes (9): DCAF6, CSRP1, XPO1, C10orf90, MAPK4, UNC13A, PRNP, DMBX1, UQCRB

Column: pnas.2206758120.sd14.xlsx-Dataset_S14-CACNA2D3
Caption: Dataset S014 (XLSX)  Click here for additional data file
Genes (9): SYT2, MKI67, ATP1B1, CYP4Z1, UNC13A, CUL3, CAMKK2, PSD, YWHAZ

Column: pnas.2206758120.sd14.xlsx-Dataset_S14-CTNND2
Caption: Dataset S014 (XLSX)  Click here for additional data file
Genes (9): CYB5R1, ATP6V1C1, STIL, GPR162, LRFN1, KNDC1, SHANK3, PSIP1, PRRC2C

Column: pnas.2206758120.sd14.xlsx-Dataset_S14-CUL3
Caption: Dataset S014 (XLSX)  Click here for additional data file
Genes (9): PSMD13, COP1, ENC1, ELAVL4, CUL3, PPFIA4, RIMS2, ATP8B2, PTBP3

Column: pnas.2206758120.sd14.xlsx-Dataset_S14-DIP2C
Caption: Dataset S014 (XLSX)  Click here for additional data file
Genes (9): IRS2, ANO9, DEAF1, PPP2R1A, PUS1, TTC39A, ATP2B4, SYBU, RC3H1

Column: pnas.2206758120.sd14.xlsx-Dataset_S14-DSCAM
Caption: Dataset S014 (XLSX)  Click here for additional data file
Genes (9): SERPINC1, HERC2, RAD23B, PLEKHA6, ADCY1, OSBPL9, PTK2, RASSF7, UBQLN1

Column: pnas.2206758120.sd14.xlsx-Dataset_S14-ERBIN
Caption: Dataset S014 (XLSX)  Click here for additional data file
Genes (9): ASTN1, RBBP4, PTPN11, NAV2, NFASC, HCN2, TSPAN4, ZFYVE9, CYC1

Column: pnas.2206758120.sd14.xlsx-Dataset_S14-GIGYF2
Caption: Dataset S014 (XLSX)  Click here for additional data file
Genes (9): CNTN2, MYT1L, CACNB1, APC2, SH3GL2, RNF6, BRINP2, MUC5B, PRPF38A

Column: pnas.2206758120.sd14.xlsx-Dataset_S14-GRIA1
Caption: Dataset S014 (XLSX)  Click here for additional data file
Genes (9): TCF3, SCP2, SLC6A1, CEP350, SCRN1, VCP, BRSK2, PLXNA2, PCDH10

Column: pnas.2206758120.sd14.xlsx-Dataset_S14-GRIP1
Caption: Dataset S014 (XLSX)  Click here for additional data file
Genes (9): EPRS1, CACNA1E, GLI3, MYT1L, SENP8, KRTAP5-1, PODN, STXBP1, TLN1

Column: pnas.2206758120.sd14.xlsx-Dataset_S14-NRXN1
Caption: Dataset S014 (XLSX)  Click here for additional data file
Genes (9): DLGAP3, ACOT11, INTS6, TRPM5, SF1, DHX9, ZBTB17, IARS2, CLTA

Column: pnas.2206758120.sd14.xlsx-Dataset_S14-MYT1L
Caption: Dataset S014 (XLSX)  Click here for additional data file
Genes (9): SIN3A, KLC1, OR52M1, KDM5C, HSPA5, PDCD1, LAMC1, RAB3GAP2, FAM151A

Column: pnas.2206758120.sd14.xlsx-Dataset_S14-MED13L
Caption: Dataset S014 (XLSX)  Click here for additional data file
Genes (9): MROH7, XKR6, LINGO1, SIRT5, MARK1, OR51A2, STXBP1, ATP1A2, XPR1

Column: pnas.2206758120.sd14.xlsx-Dataset_S14-KDM5B
Caption: Dataset S014 (XLSX)  Click here for additional data file
Genes (9): APBB1, CACNA1B, TTC4, DNM1, MTARC2, SLC11A2, DTX1, SMG7, EPHB1

Column: pnas.2206758120.sd14.xlsx-Dataset_S14-ILF2
Caption: Dataset S014 (XLSX)  Click here for additional data file
Genes (9): DHCR24, YTHDC2, SMARCA4, DUSP10, IVNS1ABP, SYT9, PGM2L1, SPTAN1, TLN1

Column: pnas.2206758120.sd14.xlsx-Dataset_S14-INTS6
Caption: Dataset S014 (XLSX)  Click here for additional data file
Genes (9): TPR, BSND, SEMA6A, ENAH, KCNC1, PFKP, SNUPN, TRIM66, UBQLN2

Column: pnas.2206758120.sd14.xlsx-Dataset_S14-IRF2BPL
Caption: Dataset S014 (XLSX)  Click here for additional data file
Genes (9): ATP5F1C, NCOR1, USP24, TAF4, CFH, PARP1, SCUBE2, DUSP8, SNX18

Column: pnas.2206758120.sd14.xlsx-Dataset_S14-KAT2B
Caption: Dataset S014 (XLSX)  Click here for additional data file
Genes (9): UHRF1, PTGS2, CSMD2, DENND5A, MYSM1, SP1, KIF5B, CDC42BPA, JPH4

Column: pnas.2206758120.sd14.xlsx-Dataset_S14-KATNAL2
Caption: Dataset S014 (XLSX)  Click here for additional data file
Genes (9): KCND2, CDC73, MYH9, GALNT18, OGDHL, FGGY, ARF1, SPIRE1, DIP2A

Column: pnas.2206758120.sd14.xlsx-Dataset_S14-KDM6A
Caption: Dataset S014 (XLSX)  Click here for additional data file
Genes (9): AKAP1, NFIA, ZBTB20, PRKG1, STK25, KLHL22, BMAL1, KIF21B, GUK1

Column: pnas.2206758120.sd14.xlsx-Dataset_S14-KMT5B
Caption: Dataset S014 (XLSX)  Click here for additional data file
Genes (9): CAMSAP2, STMN1, INSC, ATP9A, HK1, MMP24, PATJ, GNPAT, PHRF1

Column: pnas.2206758120.sd14.xlsx-Dataset_S14-MED13
Caption: Dataset S014 (XLSX)  Click here for additional data file
Genes (9): PPP3CB, PTPRC, UBE3C, ANO5, L1TD1, TBCK, EXOC8, CRTC1, EEF2

Column: pnas.2206758120.sd14.xlsx-Dataset_S14-MET
Caption: Dataset S014 (XLSX)  Click here for additional data file
Genes (9): PDS5A, APLP1, CAPRIN1, TOMM20, ARID5B, DOCK7, IPO9, TCAIM, VDAC2

Column: pnas.2206758120.sd14.xlsx-Dataset_S14-MSNP1AS
Caption: Dataset S014 (XLSX)  Click here for additional data file
Genes (9): ZNF804A, TCF4, GLUD1, PHF21A, FOXD3, TRIM32, EDARADD, NAV1, PRKD2

Column: pnas.2206758120.sd14.xlsx-Dataset_S14-NAA15
Caption: Dataset S014 (XLSX)  Click here for additional data file
Genes (9): THAP3, LGALS8, SFXN3, ATP1A1, ZC3H11A, SMPD3, CKAP5, BRD4, CACHD1

Column: pnas.2206758120.sd14.xlsx-Dataset_S14-NCKAP1
Caption: Dataset S014 (XLSX)  Click here for additional data file
Genes (9): MDM4, INA, TNPO2, RAVER2, LRP4, FOXK2, MAPK8IP3, EMSY, ACTN2

Column: pnas.2206758120.sd14.xlsx-Dataset_S14-NLGN3
Caption: Dataset S014 (XLSX)  Click here for additional data file
Genes (9): SMURF1, UBTF, DDX3X, DPYSL4, RBBP5, SLC24A2, OR4C11, JAK1, RYR2

Column: pnas.2206758120.sd14.xlsx-Dataset_S14-PHF3
Caption: Dataset S014 (XLSX)  Click here for additional data file
Genes (9): UIMC1, EPN1, CHD2, NFASC, DNAJC6, FMN2, AP2A2, ZDHHC5, CACNA1I

Column: pnas.2206758120.sd14.xlsx-Dataset_S14-SHANK2
Caption: Dataset S014 (XLSX)  Click here for additional data file
Genes (9): MAPKAPK2, RGS7, BRSK2, KCNG1, SPARCL1, INTS14, GLYAT, PDE4B, ANKHD1

Column: pnas.2206758120.sd14.xlsx-Dataset_S14-SMARCC2
Caption: Dataset S014 (XLSX)  Click here for additional data file
Genes (9): CAMK2B, WRAP53, JADE2, GTF3C1, CPSF7, FH, PLXNA2, SGIP1, HBB

Column: pnas.2206758120.sd14.xlsx-Dataset_S14-PTCHD1
Caption: Dataset S014 (XLSX)  Click here for additional data file
Genes (9): PROX1, HBD, PIP5K1C, PLAAT3, CHERP, SCCPDH, LRRC40, SMARCA4, YTHDF2

Column: pnas.2206758120.sd14.xlsx-Dataset_S14-RELN
Caption: Dataset S014 (XLSX)  Click here for additional data file
Genes (9): EHD1, ACP1, KMT5B, SRSF11, PTPN14, PRKCB, ZFP36L1, BRSK1, LDHA

Column: pnas.2206758120.sd14.xlsx-Dataset_S14-WDFY3
Caption: Dataset S014 (XLSX)  Click here for additional data file
Genes (9): PTGER3, ZMYM2, MAPK8IP1, TRIP12, RPS7, MARK1, SPDYC, FOXO3, NCOR1

Column: pnas.2206758120.sd14.xlsx-Dataset_S14-TBR1
Caption: Dataset S014 (XLSX)  Click here for additional data file
Genes (8): ZSWIM8, PCNX3, NDUFS3, YWHAQ, ERICH3, ZNF580, RAB3GAP2, HSPA8

Column: pnas.2206758120.sd14.xlsx-Dataset_S14-TRIO
Caption: Dataset S014 (XLSX)  Click here for additional data file
Genes (9): MSH4, EIF2AK2, PDIA6, ZNF689, KDM1A, MTCH2, WDR26, DMWD, OVOL1

Column: pnas.2206758120.sd14.xlsx-Dataset_S14-SCN9A
Caption: Dataset S014 (XLSX)  Click here for additional data file
Genes (9): NFIA, ZNF706, TCF25, ASB17, NRXN2, ROCK2, SCN3A, ENAH, DPP3

Column: pnas.2206758120.sd14.xlsx-Dataset_S14-USP7
Caption: Dataset S014 (XLSX)  Click here for additional data file
Genes (9): DPYSL2, LBR, ABHD11, SLC32A1, IFI44L, STXBP5, CCDC87, SF3B2, DDX1

Column: pnas.2206758120.sd14.xlsx-Dataset_S14-SLC6A1
Caption: Dataset S014 (XLSX)  Click here for additional data file
Genes (9): COQ8B, RAB1B, KMT5B, ABCG1, CYRIA, ADGRL2, KDM3B, LIN9, SDC3

Column: pnas.2206758120.sd14.xlsx-Dataset_S14-SCN2A
Caption: Dataset S014 (XLSX)  Click here for additional data file
Genes (9): ADD2, ITPKB, PAK6, DCAF1, DNASE2B, VSNL1, DPP3, ELAVL2, C11orf24

Column: pnas.2206758120.sd14.xlsx-Dataset_S14-TBL1XR1
Caption: Dataset S014 (XLSX)  Click here for additional data file
Genes (9): TLE5, NT5C1B, SV2B, MSL2, SHANK2, RPF1, CDC42BPA, ACTN3, TUBB4B

Column: pnas.2206758120.sd14.xlsx-Dataset_S14-TCF20
Caption: Dataset S014 (XLSX)  Click here for additional data file
Genes (9): RHOB, CRMP1, NUMA1, SIPA1L2, SPTBN2, LPAR3, AKIP1, NMT1, CYFIP1

Column: pnas.2206758120.sd14.xlsx-Dataset_S14-RANBP17
Caption: Dataset S014 (XLSX)  Click here for additional data file
Genes (9): ALOXE3, HEATR1, PC, STARD10, GRK2, VCP, MCOLN3, PRKCE, FKBP1B

Column: pnas.2206758120.sd14.xlsx-Dataset_S14-RIMS1
Caption: Dataset S014 (XLSX)  Click here for additional data file
Genes (9): PPFIA1, AMD1, ARHGEF4, TUBB4A, ARID2, RYR2, UVRAG, ITSN2, ZNHIT6

Column: pnas.2206758120.sd14.xlsx-Dataset_S14-SPAST
Caption: Dataset S014 (XLSX)  Click here for additional data file
Genes (8): MAP6, EFR3B, EMSY, PPP1R37, CLCA2, LYST, NFASC, XPO7

Column: pnas.2206758120.sd14.xlsx-Dataset_S14-SRCAP
Caption: Dataset S014 (XLSX)  Click here for additional data file
Genes (9): ARHGDIA, GAREM1, ARID4B, KCNA6, RPH3A, NDUFC2, RAB10, DLG2, CLCA4

Column: pnas.2206758120.sd14.xlsx-Dataset_S14-SRSF11
Caption: Dataset S014 (XLSX)  Click here for additional data file
Genes (9): KCND3, ARHGEF7, CEP295, KYAT3, HADHA, SAMD4B, ME3, PHF21A, ACTN2

Column: pnas.2206758120.sd14.xlsx-Dataset_S14-TNRC6B
Caption: Dataset S014 (XLSX)  Click here for additional data file
Genes (9): HADHB, MRE11, PLXNC1, DLAT, GBP7, FBXL19, KAT6B, ARID4B, FMN2

Column: pnas.2206758120.sd14.xlsx-Dataset_S14-UBN2
Caption: Dataset S014 (XLSX)  Click here for additional data file
Genes (9): NCAM1, AKT3, ATF5, AMOTL1, DPYSL5, TBC1D9, AMPH, PTPRZ1, GBP6

Column: pnas.2206758120.sd14.xlsx-Dataset_S14-USP15
Caption: Dataset S014 (XLSX)  Click here for additional data file
Genes (9): JMJD1C, MAPRE3, ACTA1, ZNF326, ATP5MG, KIF26B, ATN1, BIRC3, PRKCG

Column: pnas.2206758120.sd14.xlsx-Dataset_S14-Unnamed_187
Caption: Dataset S014 (XLSX)  Click here for additional data file
Genes (9): ATP1A1, CAD, AHCTF1, SYN1, KCNMA1, NPAT, THY1, ZNF644, CREBBP

Column: pnas.2206758120.sd14.xlsx-Dataset_S14-Unnamed_188
Caption: Dataset S014 (XLSX)  Click here for additional data file
Genes (9): ATP6V0C, MARF1, HSPA8, CDC7, SLC30A3, HNRNPU, DROSHA, NXPE4, C2CD2L

Column: pnas.2206758120.sd14.xlsx-Dataset_S14-Unnamed_189
Caption: Dataset S014 (XLSX)  Click here for additional data file
Genes (9): NDUFA9, MYT1L, GLMN, RYR1, PPP1CB, PJA2, SIK3, LONP1, ATRAID

Column: pnas.2206758120.sd14.xlsx-Dataset_S14-Unnamed_190
Caption: Dataset S014 (XLSX)  Click here for additional data file
Genes (9): RPL5, ASAP2, AUTS2, PAFAH1B2, SUFU, TRIM9, KCNA1, IQSEC2, EHD3

Column: pnas.2206758120.sd14.xlsx-Dataset_S14-Unnamed_191
Caption: Dataset S014 (XLSX)  Click here for additional data file
Genes (9): B4GALNT1, DSCAML1, TERF2, VAMP1, DHX9, ADAM17, BIRC6, NGEF, MTF2

Column: pnas.2206758120.sd14.xlsx-Dataset_S14-Unnamed_192
Caption: Dataset S014 (XLSX)  Click here for additional data file
Genes (9): OGDH, DDX1, BACH1, KMT2A, KATNAL2, APBB1, CCDC18, GAPDH, STRN

Column: pnas.2206758120.sd14.xlsx-Dataset_S14-Unnamed_193
Caption: Dataset S014 (XLSX)  Click here for additional data file
Genes (9): TPI1, FNBP1L, ROCK2, EIF2AK2, BACH2, MYORG, MFRP, NAA15, MAPK8IP1

Column: pnas.2206758120.sd14.xlsx-Dataset_S14-Unnamed_194
Caption: Dataset S014 (XLSX)  Click here for additional data file
Genes (9): ENO2, CYP1B1, BAG5, TPR, DOCK3, DDN, TBCEL, ABCD3, PUM2

Column: pnas.2206758120.sd14.xlsx-Dataset_S14-Unnamed_195
Caption: Dataset S014 (XLSX)  Click here for additional data file
Genes (9): ATL2, PHB2, ITPRIPL2, MLH1, BASP1, NCOA1, LRRC4B, HSPA8, PTBP2

Column: pnas.2206758120.sd14.xlsx-Dataset_S14-Unnamed_196
Caption: Dataset S014 (XLSX)  Click here for additional data file
Genes (9): SOS1, KCNQ2, SLC35A3, ATAD2B, MAPK8IP3, LRRN2, PTMS, BRD9, CNTN1

Column: pnas.2206758120.sd14.xlsx-Dataset_S14-Unnamed_197
Caption: Dataset S014 (XLSX)  Click here for additional data file
Genes (8): CUL1, DPYSL5, RTCA, CHD8, COX7A2L, ARNT2, PFKM, CD163L1

Column: pnas.2206758120.sd14.xlsx-Dataset_S14-Unnamed_198
Caption: Dataset S014 (XLSX)  Click here for additional data file
Genes (8): SEC14L1, OLFM3, LRPPRC, UBN2, AMHR2, ASXL2, GRIN2A, LRP6

Column: pnas.2206758120.sd14.xlsx-Dataset_S14-Unnamed_199
Caption: Dataset S014 (XLSX)  Click here for additional data file
Genes (8): PRKCE, CBX4, GRIN2B, CS, ELMO2, ZMIZ1, COL11A1, CAD

Column: pnas.2206758120.sd14.xlsx-Dataset_S14-Unnamed_200
Caption: Dataset S014 (XLSX)  Click here for additional data file
Genes (8): TCHH, GTF3C2, SLCO1B3, ATP6V1E2, CTNNB1, AMY2B, ATP5F1B, HSP90AB1

Column: pnas.2206758120.sd14.xlsx-Dataset_S14-Unnamed_201
Caption: Dataset S014 (XLSX)  Click here for additional data file
Genes (8): CRIPT, DCTN2, SKIDA1, SOX5, NTNG1, CUL1, SLC6A17, NRBP1

Column: pnas.2206758120.sd14.xlsx-Dataset_S14-Unnamed_202
Caption: Dataset S014 (XLSX)  Click here for additional data file
Genes (9): SLC6A1, RAP1GAP, PPP1CB, BCAT1, CAB39, CALM2, SYT1, VAV3, HECTD1

Column: pnas.2206758120.sd14.xlsx-Dataset_S14-Unnamed_203
Caption: Dataset S014 (XLSX)  Click here for additional data file
Genes (9): SKI, CACYBP, FGD4, PPM1G, ZEB2, GIT2, ITGA5, PPP1R21, STXBP3

Column: pnas.2206758120.sd14.xlsx-Dataset_S14-Unnamed_204
Caption: Dataset S014 (XLSX)  Click here for additional data file
Genes (9): TAF13, WDR43, CAPZB, ATP2A2, PRR12, LRRC4, DNM1L, NRXN1, NCDN

Column: pnas.2206758120.sd14.xlsx-Dataset_S14-Unnamed_205
Caption: Dataset S014 (XLSX)  Click here for additional data file
Genes (9): KIF21A, RAPGEF4, SPAST, ACYP2, CBX3, PABPC1, DCLK1, RPH3A, ELAPOR1

Column: pnas.2206758120.sd14.xlsx-Dataset_S14-Unnamed_206
Caption: Dataset S014 (XLSX)  Click here for additional data file
Genes (9): ULK1, CCDC136, BAP1, DBX2, NOVA2, ARHGEF7, SPTBN1, BIRC6, CELSR2

Column: pnas.2206758120.sd14.xlsx-Dataset_S14-Unnamed_207
Caption: Dataset S014 (XLSX)  Click here for additional data file
Genes (9): CCT2, STXBP6, RAPGEF3, ZMYND11, RAP1GAP2, MYBPHL, RTN4, DSCAML1, SRSF7

Column: pnas.2206758120.sd14.xlsx-Dataset_S14-Unnamed_208
Caption: Dataset S014 (XLSX)  Click here for additional data file
Genes (9): CYB561D1, NOTCH1, RPS27A, SOS1, PDE4B, RTN1, CDC42EP3, CLIP2, KMT2D

Column: pnas.2206758120.sd14.xlsx-Dataset_S14-Unnamed_209
Caption: Dataset S014 (XLSX)  Click here for additional data file
Genes (9): TUBB, GPHN, CDK6, PRKCE, EPAS1, EIF4G1, XPO1, ITGA5, AMPD2

Column: pnas.2206758120.sd14.xlsx-Dataset_S14-Unnamed_210
Caption: Dataset S014 (XLSX)  Click here for additional data file
Genes (9): GRAMD1B, PRKCE, CDKN2D, MAST3, LLGL1, SMARCC2, CCT4, GSTM3, ACTN1

Column: pnas.2206758120.sd14.xlsx-Dataset_S14-Unnamed_211
Caption: Dataset S014 (XLSX)  Click here for additional data file
Genes (9): PAPLN, CEBPG, ADARB1, FBXO11, B4GALNT1, CEP170, SETD1B, MDH1, CSF1

Column: pnas.2206758120.sd14.xlsx-Dataset_S14-Unnamed_212
Caption: Dataset S014 (XLSX)  Click here for additional data file
Genes (9): SEC16A, SV2A, STON2, TMEM121B, STRIP1, GCN1, UGP2, PSME4, USP15

Column: pnas.2206758120.sd14.xlsx-Dataset_S14-Unnamed_213
Caption: Dataset S014 (XLSX)  Click here for additional data file
Genes (9): DNM1, AVPR1A, RAB1A, SPTBN1, CENPO, CALM1, DTNA, SLC6A17, UBN1

Column: pnas.2206758120.sd14.xlsx-Dataset_S14-Unnamed_214
Caption: Dataset S014 (XLSX)  Click here for additional data file
Genes (9): NFIB, CFLAR, XPOT, SLC16A4, TRIM3, PHF8, DYNC1H1, CCDC88A, ACTR2

Column: pnas.2206758120.sd14.xlsx-Dataset_S14-Unnamed_215
Caption: Dataset S014 (XLSX)  Click here for additional data file
Genes (9): CHRAC1, HSP90AA1, ZYG11B, RAP1A, PLEK, KCNMB4, CTNNB1, NRXN1, TANC2

Column: pnas.2206758120.sd14.xlsx-Dataset_S14-Unnamed_216
Caption: Dataset S014 (XLSX)  Click here for additional data file
Genes (7): AAK1, CLK1, PTPRR, DDX20, NSF, FZD7, CCT4

Column: pnas.2206758120.sd14.xlsx-Dataset_S14-Unnamed_217
Caption: Dataset S014 (XLSX)  Click here for additional data file
Genes (9): GLIPR1L2, CLCN7, MTSS2, PCBP1, KCND3, CENPB, XPO1, CKB, CLOCK

Column: pnas.2206758120.sd14.xlsx-Dataset_S14-Unnamed_218
Caption: Dataset S014 (XLSX)  Click here for additional data file
Genes (9): CYFIP1, ADD2, CTTNBP2NL, USP34, OSBPL8, RASGRF1, JPH3, ZNF423, CERT1

Column: pnas.2206758120.sd14.xlsx-Dataset_S14-Unnamed_219
Caption: Dataset S014 (XLSX)  Click here for additional data file
Genes (9): MAP1A, ZNF532, EXOC6B, CPNE1, ST7L, NFIX, EFEMP1, EPYC, RHOBTB2

Column: pnas.2206758120.sd14.xlsx-Dataset_S14-Unnamed_220
Caption: Dataset S014 (XLSX)  Click here for additional data file
Genes (9): SFXN5, MOV10, MYO5A, MEIS1, PATZ1, TRIP12, DZANK1, CRELD1, NUAK1

Column: pnas.2206758120.sd14.xlsx-Dataset_S14-Unnamed_221
Caption: Dataset S014 (XLSX)  Click here for additional data file
Genes (8): RAB11FIP5, CRIP2, PPM1E, ATP2B1, DPYSL2, EHBP1, ACACB, TLN2

Column: pnas.2206758120.sd14.xlsx-Dataset_S14-Unnamed_222
Caption: Dataset S014 (XLSX)  Click here for additional data file
Genes (9): CUX2, ACTR2, TRIM33, CCT7, GTF2IRD1, TPM1, CRLS1, ANO8, LARGE1

Column: pnas.2206758120.sd14.xlsx-Dataset_S14-Unnamed_223
Caption: Dataset S014 (XLSX)  Click here for additional data file
Genes (8): AFTPH, DENND2C, PKM, FBXO41, HECTD4, SPIRE1, ERBIN, PLXNA1

Column: pnas.2206758120.sd14.xlsx-Dataset_S14-Unnamed_224
Caption: Dataset S014 (XLSX)  Click here for additional data file
Genes (9): RPH3A, AAK1, CTBP2, AMPD1, TMEM63B, KCNC3, DCTN1, NPTN, GABRB3

Column: pnas.2206758120.sd14.xlsx-Dataset_S14-Unnamed_225
Caption: Dataset S014 (XLSX)  Click here for additional data file
Genes (9): COX5A, KAT2B, ADD2, CTNNA2, PI4KA, STRN4, RASAL1, CSDE1, CUL2

Column: pnas.2206758120.sd14.xlsx-Dataset_S14-Unnamed_226
Caption: Dataset S014 (XLSX)  Click here for additional data file
Genes (9): RBM19, IDH3A, RBM10, PAX5, ZNF638, CUL4A, ATP1A1, LRRTM1, PIGQ

Column: pnas.2206758120.sd14.xlsx-Dataset_S14-Unnamed_227
Caption: Dataset S014 (XLSX)  Click here for additional data file
Genes (8): ACHE, IGSF3, MED13L, SUCLG1, SNRPA1, CYB5D2, SUPT16H, TET3

Column: pnas.2206758120.sd14.xlsx-Dataset_S14-Unnamed_228
Caption: Dataset S014 (XLSX)  Click here for additional data file
Genes (9): CAPG, CYP51A1, HBA2, SETD1B, CELSR3, CTNNA2, PTGFRN, PACS2, PLPPR4

Column: pnas.2206758120.sd14.xlsx-Dataset_S14-Unnamed_229
Caption: Dataset S014 (XLSX)  Click here for additional data file
Genes (9): POLR1A, SEC23A, EVI5L, CD101, DAP3, HBA1, ARL6IP4, IMMT, RBM33

Column: pnas.2206758120.sd14.xlsx-Dataset_S14-Unnamed_230
Caption: Dataset S014 (XLSX)  Click here for additional data file
Genes (9): COX5B, DBN1, TMEM132B, TTF2, DCLK1, MAPK8IP3, KANSL3, ZER1, ATP1B1

Column: pnas.2206758120.sd14.xlsx-Dataset_S14-Unnamed_231
Caption: Dataset S014 (XLSX)  Click here for additional data file
Genes (9): C11orf24, TRIM45, RPS6KA4, ACTR1B, CASKIN1, DCLRE1A, SNRNP200, RIMBP2, BRSK2

Column: pnas.2206758120.sd14.xlsx-Dataset_S14-Unnamed_232
Caption: Dataset S014 (XLSX)  Click here for additional data file
Genes (9): DLG4, RPL31, EP400, SEMA4C, CSTF3, DDHD2, GDAP2, XYLT1, TCF4

Column: pnas.2206758120.sd14.xlsx-Dataset_S14-Unnamed_233
Caption: Dataset S014 (XLSX)  Click here for additional data file
Genes (8): DDX6, KLHL11, ADD1, ZC3H14, UQCRC2, SPAG17, MPHOSPH8, INPP4A

Column: pnas.2206758120.sd14.xlsx-Dataset_S14-Unnamed_234
Caption: Dataset S014 (XLSX)  Click here for additional data file
Genes (9): WARS2, ACTR3, GIT1, TUFM, CCDC144A, TMEM131, DHPS, ABL1, PSPC1

Column: pnas.2206758120.sd14.xlsx-Dataset_S14-Unnamed_235
Caption: Dataset S014 (XLSX)  Click here for additional data file
Genes (9): CNTNAP3, HSD3B1, AFF3, ALDOA, DIDO1, IFT88, APP, NCOR2, CCDC93

Column: pnas.2206758120.sd14.xlsx-Dataset_S14-Unnamed_236
Caption: Dataset S014 (XLSX)  Click here for additional data file
Genes (9): NLRP3, XPO4, DIS3L, CLASP1, CNOT11, PHGDH, LRP3, STX4, SYMPK

Column: pnas.2206758120.sd14.xlsx-Dataset_S14-Unnamed_237
Caption: Dataset S014 (XLSX)  Click here for additional data file
Genes (9): DNAJC7, PITPNM3, HMGCS2, TRIM2, MICU2, AHDC1, REV1, BIN1, VPS35

Column: pnas.2206758120.sd14.xlsx-Dataset_S14-Unnamed_238
Caption: Dataset S014 (XLSX)  Click here for additional data file
Genes (9): DDX23, NOTCH2, MIPEP, TUBB4B, TLE3, MAP4K4, GNAO1, DPY19L3, RAB3GAP1

Column: pnas.2206758120.sd14.xlsx-Dataset_S14-Unnamed_239
Caption: Dataset S014 (XLSX)  Click here for additional data file
Genes (9): NPAS2, ATP6V0D1, SPATA13, PIK3CA, RUMY2, TCF4, DPYSL2, DARS1, AGO4

Column: pnas.2206758120.sd14.xlsx-Dataset_S14-Unnamed_240
Caption: Dataset S014 (XLSX)  Click here for additional data file
Genes (9): DUSP4, RANBP2, RTN1, THSD7A, ZNF668, KATNAL1, KIF5C, NBPF8, LCAT

Column: pnas.2206758120.sd14.xlsx-Dataset_S14-Unnamed_241
Caption: Dataset S014 (XLSX)  Click here for additional data file
Genes (8): ACTR3, ITPR2, PDE4DIP, AP1G1, ZFYVE1, NBEA, CACNB4, ECHDC1

Column: pnas.2206758120.sd14.xlsx-Dataset_S14-Unnamed_242
Caption: Dataset S014 (XLSX)  Click here for additional data file
Genes (7): TUBB3, BRSK1, TPT1, DPP10, FMNL2, EIF2B4, STAT3

Column: pnas.2206758120.sd14.xlsx-Dataset_S14-Unnamed_243
Caption: Dataset S014 (XLSX)  Click here for additional data file
Genes (8): MAP3K2, SLC25A30, YWHAE, GPD2, ACO2, RBM8A, EIF4ENIF1, PCDH19

Column: pnas.2206758120.sd14.xlsx-Dataset_S14-Unnamed_244
Caption: Dataset S014 (XLSX)  Click here for additional data file
Genes (8): PTPN4, RCBTB1, MED12L, PEX11B, PFN1, EIF4G2, PKP4, CTNNB1

Column: pnas.2206758120.sd14.xlsx-Dataset_S14-Unnamed_245
Caption: Dataset S014 (XLSX)  Click here for additional data file
Genes (8): BRINP2, EIF4G3, C1QBP, PSMD14, ITGA10, IKZF1, INTS6, CLASP1

Column: pnas.2206758120.sd14.xlsx-Dataset_S14-Unnamed_246
Caption: Dataset S014 (XLSX)  Click here for additional data file
Genes (8): DDX46, EIF5, TFCP2L1, EIF5A, KIF3C, SCN2A, SPRY2, NUDT17

Column: pnas.2206758120.sd14.xlsx-Dataset_S14-Unnamed_247
Caption: Dataset S014 (XLSX)  Click here for additional data file
Genes (8): MIDEAS, NBPF12, VAMP2, UGGT2, IRF2BPL, POTED, STK39, GLI2

Column: pnas.2206758120.sd14.xlsx-Dataset_S14-Unnamed_248
Caption: Dataset S014 (XLSX)  Click here for additional data file
Genes (8): GAD1, ELOVL6, UBB, FMO5, WDR33, RASGRP1, FARP1, HK1

Column: pnas.2206758120.sd14.xlsx-Dataset_S14-Unnamed_249
Caption: Dataset S014 (XLSX)  Click here for additional data file
Genes (8): NAXD, NBPF14, CYBRD1, AMMECR1L, ASH1L, TRPC4AP, EPC1, EPN2

Column: pnas.2206758120.sd14.xlsx-Dataset_S14-Unnamed_250
Caption: Dataset S014 (XLSX)  Click here for additional data file
Genes (7): ERLIN2, DYNC1I2, KCNJ12, CTCF, PPARGC1A, CHD8, SAP130

Column: pnas.2206758120.sd14.xlsx-Dataset_S14-Unnamed_251
Caption: Dataset S014 (XLSX)  Click here for additional data file
Genes (7): ESF1, SOX11, ALDOC, MGAT5B, SLC7A7, SLC25A12, MCM6

Column: pnas.2206758120.sd14.xlsx-Dataset_S14-Unnamed_252
Caption: Dataset S014 (XLSX)  Click here for additional data file
Genes (7): GIT1, ETFBKMT, AP1G2, KCNJ4, ARHGEF7, MGAT5, RAPGEF4

Column: pnas.2206758120.sd14.xlsx-Dataset_S14-Unnamed_253
Caption: Dataset S014 (XLSX)  Click here for additional data file
Genes (8): H3C13, ACVR2A, OLA1, KCNF1, AP2B1, LRRC8B, TGM1, ETV3

Column: pnas.2206758120.sd14.xlsx-Dataset_S14-Unnamed_254
Caption: Dataset S014 (XLSX)  Click here for additional data file
Genes (8): MTX2, DYRK1A, SV2A, HECTD1, CPT1C, FAM131B, JUP, EPC2

Column: pnas.2206758120.sd14.xlsx-Dataset_S14-Unnamed_255
Caption: Dataset S014 (XLSX)  Click here for additional data file
Genes (8): FBXL19, PLEKHO1, CHST1, KIF5C, TRIL, ARHGAP5, CNP, PDE11A

Column: pnas.2206758120.sd14.xlsx-Dataset_S14-Unnamed_256
Caption: Dataset S014 (XLSX)  Click here for additional data file
Genes (8): TBR1, FBH1, PRKRA, LRRC41, ATP6V0A1, FAM177A1, APH1A, ZEB2

Column: pnas.2206758120.sd14.xlsx-Dataset_S14-Unnamed_257
Caption: Dataset S014 (XLSX)  Click here for additional data file
Genes (8): SESTD1, MPP2, TUBB3, ADAMTSL4, ARPP21, FBXO7, LRP1B, RALGAPA1

Column: pnas.2206758120.sd14.xlsx-Dataset_S14-Unnamed_258
Caption: Dataset S014 (XLSX)  Click here for additional data file
Genes (8): ATXN1, BNIPL, GFAP, PPP2R1A, MBD5, NKX2-8, FBXO9, PDE1A

Column: pnas.2206758120.sd14.xlsx-Dataset_S14-Unnamed_259
Caption: Dataset S014 (XLSX)  Click here for additional data file
Genes (8): PRPF39, NCKAP1, TUBA1A, NSF, SEMA6C, RIF1, FOXO3, PPP1R9B

Column: pnas.2206758120.sd14.xlsx-Dataset_S14-Unnamed_260
Caption: Dataset S014 (XLSX)  Click here for additional data file
Genes (8): HIBCH, ARHGAP44, LYSMD1, CASR, KLHDC1, FSD1L, COL1A1, NR4A2

Column: pnas.2206758120.sd14.xlsx-Dataset_S14-Unnamed_261
Caption: Dataset S014 (XLSX)  Click here for additional data file
Genes (8): ZNF687, GABPA, NIN, CLTC, GLS, FMNL2, ELFN2, ACTB

Column: pnas.2206758120.sd14.xlsx-Dataset_S14-Unnamed_262
Caption: Dataset S014 (XLSX)  Click here for additional data file
Genes (8): STAT1, TBR1, AREL1, NKPD1, GAPDH, ABHD12B, PSMB4, GNA13

Column: pnas.2206758120.sd14.xlsx-Dataset_S14-Unnamed_263
Caption: Dataset S014 (XLSX)  Click here for additional data file
Genes (8): DDHD1, PRKCA, GGPS1, MYO1B, ATMIN, BAZ2B, POGZ, SZT2

Column: pnas.2206758120.sd14.xlsx-Dataset_S14-Unnamed_264
Caption: Dataset S014 (XLSX)  Click here for additional data file
Genes (8): RORC, ATP5PD, GHDC, HECW2, RBMS1, PSMA3, SF3B3, NPAS2

Column: pnas.2206758120.sd14.xlsx-Dataset_S14-Unnamed_265
Caption: Dataset S014 (XLSX)  Click here for additional data file
Genes (8): COQ10B, SCN1A, FAM171B, IGSF9B, GRB2, RAB15, GNAS, TCHHL1

Column: pnas.2206758120.sd14.xlsx-Dataset_S14-Unnamed_266
Caption: Dataset S014 (XLSX)  Click here for additional data file
Genes (8): KPNB1, HSPD1, ZFYVE26, TCHH, GNG4, SCN3A, ACTG1, GPAM

Column: pnas.2206758120.sd14.xlsx-Dataset_S14-Unnamed_267
Caption: Dataset S014 (XLSX)  Click here for additional data file
Genes (8): HRNR, HGS, NXF2, STK39, GPBP1, SGIP1, ABI2, MIDEAS

Column: pnas.2206758120.sd14.xlsx-Dataset_S14-Unnamed_268
Caption: Dataset S014 (XLSX)  Click here for additional data file
Genes (8): NXF2B, RAPH1, EPB41L3, SORT1, GPT2, FLG, IRF2BPL, SCN2A

Column: pnas.2206758120.sd14.xlsx-Dataset_S14-Unnamed_269
Caption: Dataset S014 (XLSX)  Click here for additional data file
Genes (8): NDUFV2, MEF2C, GSE1, FLG2, NDUFS1, TMEM63B, ZC3H14, TLK1

Column: pnas.2206758120.sd14.xlsx-Dataset_S14-Unnamed_270
Caption: Dataset S014 (XLSX)  Click here for additional data file
Genes (8): GULP1, KPRP, NAPG, MAGED1, SIN3B, EEF1B2, LRP2, TRIP11

Column: pnas.2206758120.sd14.xlsx-Dataset_S14-Unnamed_271
Caption: Dataset S014 (XLSX)  Click here for additional data file
Genes (8): GOLGA5, ADAM23, LCE1B, CCSER2, HDAC2, AGAP2, AQP4, UBR3

Column: pnas.2206758120.sd14.xlsx-Dataset_S14-Unnamed_272
Caption: Dataset S014 (XLSX)  Click here for additional data file
Genes (8): SPRR1A, HMBOX1, SP3, UNC79, MAP2, NRXN1, NLGN2, CDH2
